Paper: PMC10012531
Gene lists read by software from the paper's tables and supplementary files (Rummagene). Names were converted to human gene symbols, whatever the organism studied; row order is not kept.

Column: 12920_2023_1479_MOESM5_ESM.xlsx-Sheet1-PROBE; 12920_2023_1479_MOESM7_ESM.xlsx-heatmap-Gene1
Genes (15): IRF2 CHMP7 HMGB1 CASP5 IL18 IL1B CHMP6 IRF1 CASP3 CHMP2A CYCS CASP4 CASP1 IL1A BAX

Column: 12920_2023_1479_MOESM3_ESM.xlsx-GENES-Tag
Genes (20): ANXA1 NUPR1 CD44 DUSP1 SERPINA3 MCTP1 ABCA1 RGS4 GAD1 HLA-DQA1 DDX3Y CACNA2D3 NEFM FOS SLC14A1 AEBP1 CCL2 RAB13 RASL12 EMP1

Column: 12920_2023_1479_MOESM7_ESM.xlsx-heatmap-Gene2
Genes (10): APOE PLAU PSEN1 ADAM10 ACE MAPT GSK3B HFE TREM2 APP

Column: 12920_2023_1479_MOESM8_ESM.docx-0-Gene
Genes (14): IL1B IRF2 IRF1 IL18 CHMP2A CHMP7 BAX CYCS CASP4 CASP1 IL1A CASP3 CHMP6 HMGB1

Column: 12920_2023_1479_MOESM6_ESM.xlsx-Sheet1-node1
Genes (13): CHMP2A IL1A BAX CASP4 CYCS HMGB1 IRF1 CASP5 IL1B CASP3 CHMP6 IL18 CASP1

Column: 12920_2023_1479_MOESM6_ESM.xlsx-Sheet1-node2
Genes (13): CHMP6 CASP1 CHMP7 CYCS IL1B CASP5 CASP4 HMGB1 IL1A IRF1 IL18 IRF2 CASP3

Column: 12920_2023_1479_MOESM4_ESM.xlsx-Sheet1-PROBE
Genes (78): COX8A LPL NDUFA8 NDUFV2 CHP2 MAPT SDHA NDUFS7 IL1B NDUFC1 NDUFS6 PPP3CC SNCA NDUFS3 NCSTN COX7A2 PPP3R1 PLCB1 COX6C BACE2 NDUFB3 SDHD CASP8 UQCRC1 NDUFA3 ATP2A2 NAE1 COXFA4 CACNA1D COX6B1 GAPDH COX6A1 CAPN1 NDUFA5 NDUFS4 NDUFB4 CACNA1S COX5A TNF CDK5R1 SDHB MAPK3 NDUFA9 PLCB3 GRIN1 NDUFB6 COX5B ATP2A1 GNAQ CACNA1F GRIN2B CASP3 PLCB4 CACNA1C RYR3 FADD APBB1 GRIN2D HSD17B10 NDUFB2 UQCRC2 NOS1 APP CYCS NDUFB5 CAPN2 MME APH1A ATF6 COX6A2 PPP3CA PSENEN CALML3 SDHC BACE1 ADAM10 EIF2AK3 ITPR3
